Paper: PMC11413790
Gene lists read by software from the paper's tables and supplementary files (Rummagene). Names were converted to human gene symbols, whatever the organism studied; row order is not kept.

Column: thnov14p5551s1.pdf-0-Patients
Genes (7): TLE1 TLE2 TLE3 TLE4 TLE5 TLE6 TLE7
